Paper: PMC8249522
Gene lists read by software from the paper's tables and supplementary files (Rummagene). Names were converted to human gene symbols, whatever the organism studied; row order is not kept.

Column: 41598_2021_93107_MOESM1_ESM.xlsx-ref-cwrr1_ut_exp-cwrr1_tr-Unnamed_1
Caption: were compared, and depleted sgRNAs were identified using DESeq215 and MAGeCK16 analyses (Supplemental Tables **S1**)  Supplementary Table S1
Genes (513): AAK1, ABL1, ABL2, ACVR1, ACVR1B, ACVR1C, ACVR2A, ACVR2B, ACVRL1, ADCK1, ADCK2, ADCK5, AKT1, AKT2, AKT3, ALK, ALPK1, ALPK2, ALPK3, AMHR2, ANKK1, ARAF, ATM, ATR, AURKA, AURKB, AURKC, AXL, BCKDK, BLK, BMP2K, BMPR1A, BMPR1B, BMPR2, BMX, BRAF, BRSK1, BRSK2, BTK, BUB1, BUB1B, CAMK1, CAMK1D, CAMK1G, CAMK2A, CAMK2B, CAMK2D, CAMK2G, CAMK4, CAMKK1, CAMKK2, CAMKV, CASK, CDC42BPA, CDC42BPB, CDC42BPG, CDC7, CDK1, CDK10, CDK11B, CDK12, CDK13, CDK14, CDK15, CDK16, CDK17, CDK18, CDK19, CDK2, CDK20, CDK3, CDK4, CDK5, CDK6, CDK7, CDK8, CDK9, CDKL1, CDKL2, CDKL3, CDKL4, CDKL5, CHEK1, CHEK2, CHUK, CILK1, CIT, CLK1, CLK2, CLK3, CLK4, COPB1, COQ8A, COQ8B, CSF1R, CSK, CSNK1A1, CSNK1A1L, CSNK1D, CSNK1E, CSNK1G1, CSNK1G2, CSNK1G3, CSNK2A1, CSNK2A2, CSNK2A3, DAPK1, DAPK2, DAPK3, DCLK1, DCLK2, DCLK3, DDR1, DDR2, DMPK, DSTYK, DYRK1A, DYRK1B, DYRK2, DYRK3, DYRK4, EEF2K, EGFR, EIF2AK1, EIF2AK2, EIF2AK3, EIF2AK4, EPHA1, EPHA10, EPHA2, EPHA3, EPHA4, EPHA5, EPHA6, EPHA7, EPHA8, EPHB1, EPHB2, EPHB3, EPHB4, EPHB6, ERBB2, ERBB3, ERBB4, ERN1, ERN2, FASTK, FER, FES, FGFR1, FGFR2, FGFR3, FGFR4, FGR, FLT1, FLT3, FLT4, FRK, FYN, GAK, GRK1, GRK2, GRK3, GRK4, GRK5, GRK6, GRK7, GSK3A, GSK3B, GUCY2C, GUCY2D, GUCY2F, HASPIN, HCK, HIPK1, HIPK2, HIPK3, HIPK4, HUNK, IGF1R, IKBKB, IKBKE, ILK, INSR, INSRR, IRAK1, IRAK2, IRAK3, IRAK4, ITK, JAK1, JAK2, JAK3, KALRN, KDR, KIT, KPNB1, KSR1, KSR2, LATS1, LATS2, LCK, LIMK1, LIMK2, LMTK1, LMTK2, LMTK3, LRRK1, LRRK2, LTK, LYN, MAK, MAP2K1, MAP2K2, MAP2K3, MAP2K4, MAP2K5, MAP2K6, MAP2K7, MAP3K1, MAP3K10, MAP3K11, MAP3K12, MAP3K13, MAP3K14, MAP3K15, MAP3K19, MAP3K2, MAP3K20, MAP3K3, MAP3K4, MAP3K5, MAP3K6, MAP3K7, MAP3K8, MAP3K9, MAP4K1, MAP4K2, MAP4K3, MAP4K4, MAP4K5, MAPK1, MAPK10, MAPK11, MAPK12, MAPK13, MAPK14, MAPK15, MAPK3, MAPK4, MAPK6, MAPK7, MAPK8, MAPK9, MAPKAPK2, MAPKAPK3, MAPKAPK5, MARK1, MARK2, MARK3, MARK4, MAST1, MAST2, MAST3, MAST4, MASTL, MATK, MELK, MERTK, MET, MINK1, MKNK1, MKNK2, MLKL, MOK, MOS, MST1R, MTOR, MUSK, MYLK, MYLK2, MYLK3, MYLK4, MYO3A, MYO3B, NEK1, NEK10, NEK11, NEK2, NEK3, NEK4, NEK5, NEK6, NEK7, NEK8, NEK9, NIM1K, NLK, NPR1, NPR2, NRBP1, NRBP2, NRK, NTRK1, NTRK2, NTRK3, NUAK1, NUAK2, NUP98, OBSCN, OXSR1, PAK1, PAK2, PAK3, PAK4, PAK5, PAK6, PAN3, PASK, PBK, PDGFRA, PDGFRB, PDIK1L, PDK1, PDK2, PDK3, PDK4, PDPK1, PEAK1, PHKG1, PHKG2, PIK3CA, PIK3CG, PIK3R4, PIM1, PIM2, PIM3, PINK1, PKDCC, PKMYT1, PKN1, PKN2, PKN3, PLK1, PLK2, PLK3, PLK4, PLK5, PNCK, PRAG1, PRKAA1, PRKAA2, PRKACA, PRKACB, PRKACG, PRKCA, PRKCB, PRKCD, PRKCE, PRKCG, PRKCH, PRKCI, PRKCQ, PRKCZ, PRKD1, PRKD2, PRKD3, PRKDC, PRKG1, PRKG2, PRKX, PRP4K, PSKH1, PSKH2, PSMB2, PSMC4, PSMD11, PSMD6, PTK2, PTK2B, PTK6, PTK7, PXK, RAF1, RET, RIOK1, RIOK2, RIOK3, RIPK1, RIPK2, RIPK3, RIPK4, RNASEL, ROCK1, ROCK2, ROR1, ROR2, ROS1, RPL11, RPL3, RPS13, RPS6KA1, RPS6KA2, RPS6KA3, RPS6KA4, RPS6KA5, RPS6KA6, RPS6KB1, RPS6KB2, RPS6KC1, RPS6KL1, RSKR, RYK, SBK1, SBK2, SCYL1, SCYL2, SCYL3, SGK1, SGK2, SGK3, SIK1, SIK2, SIK3, SLK, SMG1, SNRK, SPEG, SRC, SRMS, SRPK1, SRPK2, SRPK3, STK10, STK11, STK16, STK17A, STK17B, STK24, STK25, STK26, STK3, STK31, STK32A, STK32B, STK32C, STK33, STK35, STK36, STK38, STK38L, STK39, STK4, STK40, STKLD1, STRADA, STRADB, STYK1, SYK, TAOK1, TAOK2, TAOK3, TBCK, TBK1, TEC, TEK, TESK1, TESK2, TEX14, TGFBR1, TGFBR2, TIE1, TLK1, TLK2, TNIK, TNK1, TNK2, TNNI3K, TP53RK, TRIB1, TRIB2, TRIB3, TRIO, TRPM6, TRPM7, TSSK1B, TSSK2, TSSK3, TSSK4, TSSK6, TTBK1, TTBK2, TTK, TTN, TXK, TYK2, TYRO3, UHMK1, ULK1, ULK2, ULK3, ULK4, VRK1, VRK2, VRK3, WEE1, WEE2, WNK1, WNK2, WNK3, WNK4, YES1, ZAP70

Column: 41598_2021_93107_MOESM2_ESM.xlsx-deseq2_ref-cwrr1_ut_exp-cwrr1_t-Supplemental_Table_S2_MAGeCK_output
Caption: compared, and depleted sgRNAs were identified using DESeq215 and MAGeCK16 analyses (Supplemental Tables S1, **S2**)  Supplementary Table S2
Genes (503): AAK1, ABL1, ABL2, ACVR1, ACVR1B, ACVR1C, ACVR2A, ACVR2B, ACVRL1, ADCK1, ADCK2, ADCK5, AKT1, AKT2, AKT3, ALK, ALPK1, ALPK2, ALPK3, AMHR2, ANKK1, ARAF, ATM, ATR, AURKA, AURKB, AURKC, AXL, BCKDK, BLK, BMP2K, BMPR1A, BMPR1B, BMPR2, BMX, BRAF, BRSK1, BRSK2, BTK, BUB1, BUB1B, CAMK1, CAMK1D, CAMK1G, CAMK2A, CAMK2B, CAMK2D, CAMK2G, CAMK4, CAMKK1, CAMKK2, CAMKV, CASK, CDC42BPA, CDC42BPB, CDC42BPG, CDC7, CDK1, CDK10, CDK11B, CDK12, CDK13, CDK14, CDK15, CDK16, CDK17, CDK18, CDK19, CDK2, CDK20, CDK3, CDK4, CDK5, CDK6, CDK7, CDK8, CDK9, CDKL1, CDKL2, CDKL3, CDKL4, CDKL5, CHEK1, CHEK2, CHUK, CILK1, CIT, CLK1, CLK2, CLK3, CLK4, COQ8A, COQ8B, CSF1R, CSK, CSNK1A1, CSNK1A1L, CSNK1D, CSNK1E, CSNK1G1, CSNK1G2, CSNK1G3, CSNK2A1, CSNK2A2, CSNK2A3, DAPK1, DAPK2, DAPK3, DCLK1, DCLK2, DCLK3, DDR1, DDR2, DMPK, DSTYK, DYRK1A, DYRK1B, DYRK2, DYRK3, DYRK4, EEF2K, EGFR, EIF2AK1, EIF2AK2, EIF2AK3, EIF2AK4, EPHA1, EPHA10, EPHA2, EPHA3, EPHA4, EPHA5, EPHA6, EPHA7, EPHA8, EPHB1, EPHB2, EPHB3, EPHB4, EPHB6, ERBB2, ERBB3, ERBB4, ERN1, ERN2, FASTK, FER, FES, FGFR1, FGFR2, FGFR3, FGFR4, FGR, FLT1, FLT3, FLT4, FRK, FYN, GAK, GRK1, GRK2, GRK3, GRK4, GRK5, GRK6, GRK7, GSK3A, GSK3B, GUCY2C, GUCY2D, GUCY2F, HASPIN, HCK, HIPK1, HIPK2, HIPK3, HIPK4, HUNK, IGF1R, IKBKB, IKBKE, ILK, INSR, INSRR, IRAK1, IRAK2, IRAK3, IRAK4, ITK, JAK1, JAK2, JAK3, KALRN, KDR, KIT, KSR1, KSR2, LATS1, LATS2, LCK, LIMK1, LIMK2, LMTK1, LMTK2, LMTK3, LRRK1, LRRK2, LTK, LYN, MAK, MAP2K1, MAP2K2, MAP2K3, MAP2K4, MAP2K5, MAP2K6, MAP2K7, MAP3K1, MAP3K10, MAP3K11, MAP3K12, MAP3K13, MAP3K14, MAP3K15, MAP3K19, MAP3K2, MAP3K20, MAP3K3, MAP3K4, MAP3K5, MAP3K6, MAP3K7, MAP3K8, MAP3K9, MAP4K1, MAP4K2, MAP4K3, MAP4K4, MAP4K5, MAPK1, MAPK10, MAPK11, MAPK12, MAPK13, MAPK14, MAPK15, MAPK3, MAPK4, MAPK6, MAPK7, MAPK8, MAPK9, MAPKAPK2, MAPKAPK3, MAPKAPK5, MARK1, MARK2, MARK3, MARK4, MAST1, MAST2, MAST3, MAST4, MASTL, MATK, MELK, MERTK, MET, MINK1, MKNK1, MKNK2, MLKL, MOK, MOS, MST1R, MTOR, MUSK, MYLK, MYLK2, MYLK3, MYLK4, MYO3A, MYO3B, NEK1, NEK10, NEK11, NEK2, NEK3, NEK4, NEK5, NEK6, NEK7, NEK8, NEK9, NIM1K, NLK, NPR1, NPR2, NRBP1, NRBP2, NRK, NTRK1, NTRK2, NTRK3, NUAK1, NUAK2, OBSCN, OXSR1, PAK1, PAK2, PAK3, PAK4, PAK5, PAK6, PAN3, PASK, PBK, PDGFRA, PDGFRB, PDIK1L, PDK1, PDK2, PDK3, PDK4, PDPK1, PEAK1, PHKG1, PHKG2, PIK3CA, PIK3CG, PIK3R4, PIM1, PIM2, PIM3, PINK1, PKDCC, PKMYT1, PKN1, PKN2, PKN3, PLK1, PLK2, PLK3, PLK4, PLK5, PNCK, PRAG1, PRKAA1, PRKAA2, PRKACA, PRKACB, PRKACG, PRKCA, PRKCB, PRKCD, PRKCE, PRKCG, PRKCH, PRKCI, PRKCQ, PRKCZ, PRKD1, PRKD2, PRKD3, PRKDC, PRKG1, PRKG2, PRKX, PRP4K, PSKH1, PSKH2, PTK2, PTK2B, PTK6, PTK7, PXK, RAF1, RET, RIOK1, RIOK2, RIOK3, RIPK1, RIPK2, RIPK3, RIPK4, RNASEL, ROCK1, ROCK2, ROR1, ROR2, ROS1, RPS6KA1, RPS6KA2, RPS6KA3, RPS6KA4, RPS6KA5, RPS6KA6, RPS6KB1, RPS6KB2, RPS6KC1, RPS6KL1, RSKR, RYK, SBK1, SBK2, SCYL1, SCYL2, SCYL3, SGK1, SGK2, SGK3, SIK1, SIK2, SIK3, SLK, SMG1, SNRK, SPEG, SRC, SRMS, SRPK1, SRPK2, SRPK3, STK10, STK11, STK16, STK17A, STK17B, STK24, STK25, STK26, STK3, STK31, STK32A, STK32B, STK32C, STK33, STK35, STK36, STK38, STK38L, STK39, STK4, STK40, STKLD1, STRADA, STRADB, STYK1, SYK, TAOK1, TAOK2, TAOK3, TBCK, TBK1, TEC, TEK, TESK1, TESK2, TEX14, TGFBR1, TGFBR2, TIE1, TLK1, TLK2, TNIK, TNK1, TNK2, TNNI3K, TP53RK, TRIB1, TRIB2, TRIB3, TRIO, TRPM6, TRPM7, TSSK1B, TSSK2, TSSK3, TSSK4, TSSK6, TTBK1, TTBK2, TTK, TTN, TXK, TYK2, TYRO3, UHMK1, ULK1, ULK2, ULK3, ULK4, VRK1, VRK2, VRK3, WEE1, WEE2, WNK1, WNK2, WNK3, WNK4, YES1, ZAP70
